Paper: PMC8027075
Source: Rummagene, which extracts columns of genes from supplementary tables. Genes are given as human symbols even where the study used another organism, and not in the table's order.

Column: Table_1.DOCX-0-Gene
Caption: (NGS) targeted gene panel containing 9–70 PD-associated genes, depending on the incremental version used (**Supplementary Table 1**)  Click here for additional data file
Genes (60): ACMSD, ADORA1, ATP13A2, BAG3, CHCHD2, COX19, COX5A, DCTN1, DDRGK1, DNAJC13, DNAJC6, EIF4G1, EPG5, FAM47E, FBXO7, GBA1, GCH1, GRN, KLHL7, LRP10, LRRK2, MAPT, MCCC1, NAPRT, OGFOD2, PANK2, PARK7, PINK1, PLA2G6, PODXL, POLG, PRKN, PSEN1, PSEN2, PSMB10, PSME3, PSMF1, RAB39B, RIC3, SIPA1L2, SNCA, SPG11, SSH2, STK39, SYNJ1, SYT4, TARDBP, TH, THAP1, TMEM163, TMEM175, TMEM230, TNK2, TNR, UCHL1, VCP, VPS13C, VPS35, ZBED11, ZNF646

Column: Table_1.DOCX-0-Recessive_only
Caption: (NGS) targeted gene panel containing 9–70 PD-associated genes, depending on the incremental version used (**Supplementary Table 1**)  Click here for additional data file
Genes (9): ATP13A2, DNAJC6, FBXO7, PARK7, PINK1, PLA2G6, PRKN, SYNJ1, VPS13C

Column: Table_1.DOCX-0-All_V_1
Caption: (NGS) targeted gene panel containing 9–70 PD-associated genes, depending on the incremental version used (**Supplementary Table 1**)  Click here for additional data file
Genes (22): ATP13A2, DCTN1, DNAJC13, DNAJC6, EIF4G1, FBXO7, GBA1, GCH1, LRRK2, PANK2, PARK7, PINK1, PLA2G6, POLG, PRKN, SNCA, SPG11, SYNJ1, TH, UCHL1, VPS13C, VPS35

Column: Table_1.DOCX-0-All_V_2
Caption: (NGS) targeted gene panel containing 9–70 PD-associated genes, depending on the incremental version used (**Supplementary Table 1**)  Click here for additional data file
Genes (30): ADORA1, ATP13A2, CHCHD2, DCTN1, DNAJC13, DNAJC6, EIF4G1, FBXO7, GBA1, GCH1, LRRK2, PANK2, PARK7, PINK1, PLA2G6, PODXL, POLG, PRKN, RAB39B, RIC3, SNCA, SPG11, SYNJ1, TH, TMEM230, TNK2, TNR, UCHL1, VPS13C, VPS35

Column: Table_1.DOCX-0-All_V_3
Caption: (NGS) targeted gene panel containing 9–70 PD-associated genes, depending on the incremental version used (**Supplementary Table 1**)  Click here for additional data file
Genes (47): ACMSD, ADORA1, ATP13A2, CHCHD2, COX19, COX5A, DCTN1, DNAJC13, DNAJC6, EIF4G1, EPG5, FBXO7, GBA1, GCH1, GRN, LRP10, LRRK2, MAPT, NAPRT, PANK2, PARK7, PINK1, PLA2G6, PODXL, POLG, PRKN, PSEN1, PSEN2, PSMB10, PSME3, PSMF1, RAB39B, RIC3, SNCA, SPG11, SSH2, SYNJ1, TARDBP, TH, THAP1, TMEM230, TNK2, TNR, UCHL1, VCP, VPS13C, VPS35
